Gene lists read by software from the paper's tables and supplementary files (Rummagene). Names were converted to human gene symbols, whatever the organism studied; row order is not kept.

Genes (25): ADGRF1, ADH1C, ATP6V0C, CA12, CAPN8, CHGA, CYP51A1, GATA3, HMGCS2, HOXB9, HS3ST1, KRAS, NME2, NRARP, NRAS, PIK3C2G, PLS1, POU3F3, S100P, TBC1D8, TFPI, TGFB1, TOX3, TSPAN8, ZIC1
Column: mmc1.docx-0-Unnamed_0

Paper: PMC11782955
